Gene lists read by software from the paper's tables and supplementary files (Rummagene). Names were converted to human gene symbols, whatever the organism studied; row order is not kept.

Genes (11): IGFBP5, GAPDH, MYH2, MYF6, MYH4, MYH1, AKT1, AKT2, MYH7, MSTN, IGF1
Column: fnut-07-609022.nxml--Gene
Caption: Biosoft, Palo Alto, CA, United States and validated by BLAST sequence alignment in NCBI (**Table 3**)  Primer sequences of the target genes and reference genesIGF1IGF-1rAKT1AKT2IGFBP5Myf5Myf6MyOD1MyogPax3Pax7MRF4MSTNTGFβ-1MYH7MYH2MYH1MYH4GAPDH

Paper: PMC7734050
